Gene lists read by software from the paper's tables and supplementary files (Rummagene). Names were converted to human gene symbols, whatever the organism studied; row order is not kept.

Genes (1655): ABCA1 ABCC4 ABCD3 ABCE1 ABHD13 ABHD17C ABHD5 ABRACL ABRAXAS2 ACAP2 ACBD3 ACER3 ACP5 ACSL3 ACSL4 ACSL5 ACTR2 ACTR3 ACTR6 ADAM10 ADAM9 ADCY7 ADI1 ADK ADO ADTRP AEN AFF4 AGA AGFG1 AGL AGPS AGR2 AHCYL2 AHR AK3 AKAP11 AKR1B10 ALDH1A1 ALDH1A3 ALG11 ALG14 ALG6 ALPL AMD1 AMMECR1 AMN ANAPC13 ANKIB1 ANKRD12 ANKRD13A ANKRD22 ANKRD46 ANKRD49 ANLN ANO8 AP1AR AP3B1 AP3M1 AP4E1 AP5M1 APOL3 APOL6 APPBP2 APPL1 AQP5 ARAP2 ARF4 ARFGAP3 ARFGEF2 ARFIP1 ARHGAP12 ARHGAP20 ARHGAP29 ARHGAP30 ARHGAP5 ARHGDIB ARHGEF1 ARHGEF16 ARHGEF3 ARHGEF6 ARID2 ARID4A ARID5B ARL1 ARL15 ARL4C ARL5A ARL5B ARL6IP1 ARL6IP5 ARL6IP6 ARL8B ARMC1 ARPC2 ARPC5 ARPP19 ARRDC3 ASAH1 ASAP1 ASAP2 ASCC3 ASF1A ASPH ASPHD2 ASRGL1 ATAD1 ATAD2 ATAD2B ATE1 ATF1 ATG12 ATG14 ATG5 ATL2 ATM ATP10B ATP11B ATP11C ATP13A3 ATP13A5 ATP1B1 ATP2C1 ATP5F1C ATP5MF ATP6V1G1 ATP7A ATP8A1 ATP8B1 ATXN7 AVPI1 AZGP1 B2M B3GNT2 B4GALT5 BACH1 BANK1 BARD1 BATF BATF2 BBX BCAP29 BCAT1 BCL10 BCL2L15 BET1 BID BIN1 BIN2 BIRC2 BIRC3 BIRC6 BLOC1S1 BLOC1S2 BLOC1S6 BLTP1 BLTP3A BLZF1 BMAL1 BMAL2 BMI1 BMP1 BMP3 BMPR1B BNIP2 BNIP3L BORA BORCS7 BPIFB1 BPNT2 BRD10 BROX BRWD1 BTAF1 BTBD1 BTG1 BTG3 BUB3 BZW2 C10orf88 C1GALT1 C1GALT1C1 C1orf21 C1orf52 C2 C21orf91 C2orf69 C3orf38 C5orf22 C5orf24 C6orf120 C6orf62 CA12 CA13 CAAP1 CALU CAMK2D CAMSAP2 CAND1 CAPN15 CAPN8 CAPZA1 CAPZA2 CARD19 CARNMT1 CASD1 CASP2 CASP3 CASP7 CATSPERB CAV2 CAVIN2 CBFB CBLL1 CBR3 CCDC14 CCDC186 CCDC50 CCDC6 CCDC90B CCNB1 CCNC CCNG1 CCNG2 CCNO CCNT1 CCNT2 CCNYL1 CCPG1 CCR5 CCSER2 CD164 CD2 CD200R1 CD274 CD2AP CD302 CD36 CD3D CD3E CD47 CD52 CD55 CD58 CD6 CD69 CD74 CD84 CD8A CD96 CDC20 CDC20B CDC27 CDC42BPA CDC42EP2 CDC42SE2 CDC50A CDC73 CDK1 CDK17 CDK6 CDKN1B CDR2 CDT1 CEACAM5 CEACAM6 CELF2 CENPU CENPX CEP15 CEP20 CEP350 CEP85L CERT1 CFL2 CGGBP1 CGRRF1 CHD1 CHD9 CHIC1 CHM CHML CHMP1B CHMP2B CHMP3 CHPT1 CHST2 CHUK CILK1 CKAP2 CKAP4 CLDN12 CLDND1 CLEC2B CLEC2D CLEC7A CLIC4 CLINT1 CLIP2 CLK1 CLOCK CMAS CMTR2 CNEP1R1 CNIH1 CNIH4 CNKSR3 CNN3 CNOT6L CNPY2 COBLL1 COG3 COG5 COMMD10 COMMD2 COMMD8 COPB1 COPS2 COQ10B CORO1A CPD CPEB2 CPEB3 CPEB4 CPNE3 CRAT CRBN CREB1 CREB3L1 CREB3L4 CREBRF CREBZF CRLF3 CRLS1 CRTC3 CRYBG3 CRYM CRYZ CSF1 CSNK1G3 CSNK2B CSTA CTDSPL CTDSPL2 CTNNBIP1 CTPS1 CTSC CTSO CTTNBP2 CTTNBP2NL CUL3 CUL5 CXADR CXCL1 CXCL16 CXCL6 CXCR6 CYB561D2 CYB5B CYB5R4 CYLD CYP1B1 CYP2R1 CYP4X1 CYRIB DAPK2 DBNDD1 DCK DCP2 DCPH1 DCTN6 DCUN1D1 DCUN1D5 DDHD1 DDX21 DDX3X DEK DENND1B DENND4A DENND6A DEPTOR DERL1 DESI2 DGKD DGKE DHX15 DHX29 DICER1 DIPK2A DIS3 DISP1 DLD DLG1 DMXL1 DNAJB14 DNAJB9 DNAJC3 DNM1L DNPEP DOCK10 DOP1A DPH3 DPM1 DPP8 DPY19L3 DPY19L4 DPYD DR1 DRAM1 DTWD1 DTWD2 DUOXA2 DUSP6 DYNLT3 E2F5 E2F7 ECHDC1 ECT2 EDEM3 EEA1 EFR3A EHBP1 EHD3 EID1 EIF1AX EIF2AK3 EIF2S1 EIF3M EIF6 ELK4 ELMOD2 ELOVL5 EMB EML4 ENC1 ENPP4 ENTPD1 ENTPD5 EPM2AIP1 EPS15 EPS8L3 ERAP2 ERGIC2 ERO1A ERO1B ESCO1 ESRP1 ETAA1 ETFA ETFRF1 ETHE1 ETNK1 ETS1 EXOC5 EXOC6 EXOC8 EZH2 F2R F3 FAM107B FAM110C FAM135A FAM13B FAM169A FAM199X FAM217B FAM3D FAM76B FAM91A1 FANCI FANCL FAR1 FAR2 FAS FASTKD2 FASTKD3 FBLIM1 FBP1 FBXL17 FBXL3 FBXL5 FBXO11 FBXO28 FBXO30 FBXO33 FBXO45 FBXW7 FCHO2 FCHSD2 FEM1B FEM1C FER1L6 FEZ2 FGD4 FGD6 FGFBP1 FGFR1OP2 FGFR2 FHIP2A FHL2 FKBP14 FLNC FMNL3 FMR1 FNBP4 FNDC3B FNIP1 FNIP2 FOXA3 FOXN2 FOXQ1 FPGT FREM2 FRMD3 FRMD4B FRS2 FRYL FUT3 FUT6 FUT8 FYTTD1 FZD3 FZD5 G2E3 G3BP2 GABPA GABPB1 GALE GALNT1 GALNT10 GALNT12 GALNT3 GALNT5 GALNT7 GBP2 GBP4 GCH1 GCNT3 GDE1 GEMIN7 GEN1 GFPT1 GGH GHITM GLCE GLIPR1 GLRX GLS GMDS GMFB GMIP GMPS GNA13 GNAI1 GNAI3 GNE GNL3 GNPDA2 GNPNAT1 GNPTAB GOLGA5 GOLGA7 GOLT1B GORAB GORASP2 GOSR2 GPAT3 GPCPD1 GPD1L GPD2 GPN3 GPNMB GPR160 GPR180 GPR87 GPRIN3 GPT2 GPX2 GRHL3 GRN GSAP GSKIP GSPT1 GSTA4 GSTK1 GTF2A1 GTF2A2 GTPBP8 GUK1 GULP1 GXYLT1 GYG1 H2AZ1 HACD2 HAPSTR1 HAS3 HAUS3 HBP1 HDAC9 HECA HECTD2 HELLS HERPUD1 HID1 HIF1A HINT3 HIVEP3 HK2 HLA-B HLA-C HLA-DMA HLA-DMB HLA-DOA HLA-DPA1 HLA-DPB1 HLA-DQA1 HLA-DQB1 HLA-DRA HLA-DRB1 HLA-DRB5 HLA-E HLA-F HLA-G HNMT HOMER3 HOOK3 HPCAL1 HPGD HPRT1 HPSE HS2ST1 HS3ST1 HSD17B11 HSPA13 HSPA14 HSPA1B HYCC1 HYCC2 HYLS1 IBTK ID2 IDE IDO1 IER3IP1 IFI16 IFIT5 IFNAR1 IFNGR1 IFNGR2 IFRD1 IGFBP3 IKZF1 IKZF2 IKZF5 IL15 IL15RA IL1R1 IL1RAP IL2RG IL32 IL6ST IMPA1 INO80D INPP5F INSIG2 IRAK3 IREB2 IRF1 IRS2 ITGA1 ITGA4 ITGAE ITGAV ITGB7 ITGB8 ITM2B ITPRID2 IVNS1ABP JAK2 JAML JARID2 JKAMP JMJD1C JMY KAT2B KATNBL1 KBTBD2 KCNE3 KCNJ15 KCNK1 KCNK6 KCTD6 KDELR2 KDELR3 KDM6A KDM7A KIF21B KIF5B KITLG KLF3 KLF5 KLHDC7B KLHL15 KLHL24 KLHL28 KPNA5 KRAS KRR1 KRT7 KYAT3 KYNU L3MBTL3 LACC1 LACTB LACTB2 LAMP2 LAMTOR3 LAMTOR5 LANCL1 LAPTM4B LARP1B LARP4 LATS2 LBR LCK LCOR LCORL LEMD3 LEPROTL1 LGALSL LGI1 LIFR LIN54 LINS1 LIPA LMAN1 LMBRD1 LMBRD2 LMO7 LNPEP LNX2 LOC107987457 LONRF1 LOX LOXL1 LPAR1 LPAR6 LPXN LRCH1 LRP12 LRP3 LRRC40 LRRC58 LRRC59 LRRC8A LRRC8B LRRC8D LSM5 LTN1 LUC7L2 LYN LYNX1 LYPD2 LYPLA1 LYPLAL1 LYSMD3 LYZ MACC1 MAD2L1 MAGI3 MAGT1 MAIP1 MAL2 MALT1 MAN1A1 MAN2A1 MANEA MAOA MAP4K1 MAP4K3 MAPK6 MAPK8 MARCHF5 MARCHF7 MARCKSL1 MASTL MBIP MBLAC2 MBNL1 MBNL3 MBTD1 MCIDAS MCTP2 MCU MCUB MDFI MDFIC ME1 MED13 MED21 MED4 MED8 MET METRNL METTL4 MEX3C MFAP3 MFHAS1 MFSD8 MGAT4A MGST1 MIB1 MICAL2 MICU2 MIER1 MIER3 MIMS1 MINDY2 MIS18BP1 MLLT3 MMADHC MMGT1 MMS22L MOAP1 MOB1A MOB1B MOB4 MON2 MORC3 MPP7 MPZL2 MROH6 MRPL19 MRPL42 MRPS6 MRS2 MS4A1 MTAP MTF2 MTFR1 MTHFD2 MTHFD2L MTMR6 MTMR9 MTPN MTUS1 MYCBP2 MYD88 MYLIP MYNN MYSM1 MZT1 NAA16 NAA30 NAA50 NABP1 NAGLU NAPEPLD NAPG NBEAL1 NBN NCEH1 NCK1 NCKAP1 NCMAP NCOA3 NDC1 NDFIP1 NDFIP2 NDUFAF5 NDUFB8 NDUFC2 NEBL NEDD1 NEK2 NEK7 NF1 NFAT5 NHLRC3 NIPA2 NIPAL2 NIPSNAP3A NKTR NKX3-1 NLRC3 NLRC5 NMD3 NME1 NOL10 NPAT NPDC1 NPL NR2C1 NR3C1 NRAS NRIP1 NSF NT5DC2 NUDCD1 NUDT12 NUDT21 NUDT22 NUDT8 NUFIP2 NUP54 NUP58 NXT2 OAT ODC1 OGFRL1 OPA1 OPN3 ORC5 ORMDL1 OSBPL8 OSER1 OSGIN2 OSTF1 OSTM1 OTUD6B OTULIN OXCT1 OXSR1 PABIR2 PAG1 PALS1 PAM PANK3 PAPOLG PAPSS2 PAQR3 PAQR4 PARP11 PATL1 PAWR PAX3 PAXBP1 PCGF5 PCMT1 PCMTD1 PCNP PCYOX1 PDCD10 PDE12 PDE4D PDE8A PDIK1L PDK1 PDLIM2 PDP1 PDS5A PDZD8 PELI2 PGM2 PGM3 PGRMC2 PHACTR2 PHC3 PHF20L1 PHF6 PHIP PHLDA1 PHTF2 PI3 PI4K2B PICALM PIGA PIGK PIK3C2A PIK3CA PIK3CB PIKFYVE PIM1 PIM3 PITPNB PITPNC1 PJA2 PKN2 PLA2G4A PLA2R1 PLAA PLAAT4 PLAG1 PLEKHA1 PLEKHA2 PLEKHF1 PLEKHF2 PLEKHH2 PLIN2 PLK4 PLOD2 PLPP6 PLS1 PLS3 PLXDC1 PMF1 PNPLA8 PNRC1 POC1B POGLUT3 POLR1F POLR2K POLR2M POMP PPA2 PPCS PPFIA3 PPIP5K2 PPM1A PPM1B PPM1M PPP1CB PPP1CC PPP1R12A PPP1R16B PPP1R18 PPP1R2 PPP1R3D PPP2CA PPP2R5A PPP3CA PPP3CC PPP3R1 PPP4R2 PPP4R3A PPP6C PPTC7 PRDM1 PRELID3B PREP PRKAA1 PRKAA2 PRKAB1 PRKACB PRKAR2B PRKCH PRKD3 PROSER1 PRPF39 PRPF40A PRPS2 PRRC1 PRSS16 PRSS23 PRSS8 PSMA1 PSMA2 PSMA3 PSMB8 PSMD12 PSMD5 PSME4 PSTPIP2 PTAR1 PTBP2 PTBP3 PTER PTK6 PTP4A1 PTP4A2 PTPN12 PTPN22 PTPN4 PTPN7 PTPRCAP PURB PUS7L PXDC1 PYCR1 QKI QSER1 RAB10 RAB11A RAB11FIP2 RAB12 RAB14 RAB18 RAB1A RAB21 RAB22A RAB27A RAB27B RAB2A RAB33B RAB37 RAB5A RAB5C RAB5IF RAB8B RAB9A RABGAP1L RABGGTB RALA RALGPS2 RANBP17 RANBP6 RANBP9 RAP1A RAP1GDS1 RAP2A RAP2C RAPGEF3 RAPGEF5 RAPH1 RARB RASA2 RASEF RASGRP1 RASSF1 RASSF3 RB1 RBIS RBM18 RBM3 RBM7 RBMXL1 RBPJ RBPMS RBX1 RC3H2 RCAN1 RCHY1 RCN2 RDH10 RDH11 REEP3 REL RELCH RELL2 RESF1 RFK RFTN1 RFX7 RFXAP RGS1 RGS10 RHBDF1 RHOBTB3 RHOC RHOF RHOU RIC1 RICTOR RIDA RIF1 RIMOC1 RINT1 RIOK2 RIOK3 RIPK2 RIT1 RLF RLIG1 RMDN2 RNASE1 RND3 RNF103 RNF11 RNF114 RNF138 RNF139 RNF149 RNF19A RNF19B RNF2 RNF217 RNF38 RNF39 RNFT1 RNGTT RO60 RORA RP2 RPL26 RPP30 RPRM RPS6KA3 RPS6KA4 RRAGC RRN3 RSBN1 RSBN1L RSL24D1 RUNX3 RYBP S100A13 S100A14 S100A16 S100A4 S100P SACK1A SACK1D SACS SAMD12 SAMD4A SAMD8 SAMTOR SAR1A SASH3 SC5D SCAMP1 SCARB2 SCEL SCML1 SCOC SCYL2 SDCBP SDCBP2 SDE2 SDHAF2 SDHAF3 SDHD SDR16C5 SEC23A SEC24A SEC24D SEC61G SEC62 SECTM1 SEH1L SEL1L SEL1L3 SELENOF SELENOI SEMA4D SEPSECS SEPTIN6 SERINC1 SERP1 SERPINB3 SERPINB8 SESN3 SESTD1 SETBP1 SETD7 SF3B1 SFN SFT2D1 SGK1 SGMS1 SH3BGRL SH3BGRL2 SH3BGRL3 SH3BP1 SH3GLB1 SHOC2 SIKE1 SIPA1L2 SIRAL1 SIRT1 SKA2 SKIL SLBP SLC10A5 SLC10A7 SLC12A2 SLC15A2 SLC15A4 SLC16A9 SLC17A5 SLC19A2 SLC25A24 SLC25A28 SLC25A30 SLC25A32 SLC25A36 SLC25A40 SLC25A46 SLC26A4 SLC2A13 SLC30A1 SLC30A6 SLC30A7 SLC30A9 SLC31A1 SLC31A2 SLC35A1 SLC35A3 SLC35A5 SLC35C1 SLC35F5 SLC35G1 SLC36A4 SLC38A1 SLC38A2 SLC39A14 SLC39A8 SLC40A1 SLC41A2 SLC46A3 SLC4A4 SLC4A7 SLC66A3 SLC7A1 SLC7A11 SLC9A6 SLFN11 SLFN5 SLK SMAD5 SMAP1 SMARCE1 SMC4 SMC5 SMCHD1 SMIM13 SMIM15 SMNDC1 SMPD1 SMURF2 SNAP23 SNN SNRNP27 SNTA1 SNX13 SNX16 SNX18 SNX4 SNX6 SOCS4 SOCS5 SOS2 SOWAHC SOX21 SP3 SPAST SPCS3 SPDEF SPDL1 SPIN4 SPOPL SPTSSA SQOR SREK1IP1 SRP19 SRP72 SRP9 SRPK1 SRSF11 SRSF2 SS18L2 SSR1 SSX2IP ST3GAL1 ST3GAL4 ST3GAL5 ST8SIA4 STAG2 STAT1 STAU2 STEAP2 STEAP4 STK17A STK17B STK26 STK3 STK38L STK39 STMP1 STRN STRN3 STS STT3B STX3 STXBP3 STXBP5 STYX SUB1 SUCO SUMO3 SUN2 SURF4 SUZ12 SVIP SYCP2 SYNCRIP SYNGR2 SYNJ1 SYPL1 TAB2 TACC1 TAF13 TAF1D TAF2 TAOK1 TAP1 TAP2 TAPBPL TBC1D10C TBC1D12 TBC1D15 TBC1D23 TBC1D30 TBC1D4 TBC1D8B TBC1D9 TBK1 TBKBP1 TBL1XR1 TC2N TCEAL8 TCIRG1 TENT2 TENT5A TET2 TFAM TFF1 TFG TFPI TFPI2 TFRC TGDS TGFA TGFBR1 TGFBR2 TGM2 THAP5 THRB TIA1 TIFA TIMM17A TIPRL TLCD4 TLK1 TLR2 TLR3 TM4SF1 TM9SF3 TMC6 TMC8 TMED2 TMED3 TMED5 TMED7 TMEM106B TMEM117 TMEM123 TMEM126A TMEM126B TMEM131L TMEM135 TMEM150C TMEM161B TMEM165 TMEM167A TMEM167B TMEM168 TMEM170A TMEM243 TMEM260 TMEM263 TMEM267 TMEM33 TMEM39A TMEM64 TMEM65 TMEM87A TMEM87B TMEM9B TMOD3 TMPO TMSB10 TMTC3 TMX1 TMX3 TNFAIP8 TNFRSF10A TNFRSF10D TNFRSF18 TNFSF10 TNKS2 TNPO1 TOX3 TPBG TPD52 TPD52L1 TPRKB TRA2B TRAF3IP3 TRAF5 TRAM1 TRAPPC13 TRAPPC6B TRIAP1 TRIM22 TRIM23 TRIM31 TRIM33 TRIM7 TRIQK TRMT10C TRMT13 TRPM7 TRUB1 TSEN15 TSLIG3A TSN TSNAX TSPAN13 TSPAN4 TSPAN8 TST TTC13 TTC14 TTC19 TTC33 TTC39A TTC39B TUBA4A TUG1 TWF2 TWSG1 TXNDC17 TXNDC9 TYW5 UAP1 UBA3 UBA6 UBE2B UBE2D1 UBE2E1 UBE2F UBE2G1 UBE2J1 UBE2K UBE2Q2 UBE2W UBE4A UBLCP1 UBP1 UBQLN1 UBR3 UBTD2 UBXN4 UCHL5 UFL1 UGCG UGGT2 UGP2 UHMK1 UHRF2 UMAD1 UPP1 UPRT UQCR11 USP1 USP14 USP15 USP25 USP38 USP45 USP46 USP53 USPL1 UTP15 UTP20 VAMP3 VAMP4 VAMP5 VAMP7 VBP1 VCF1 VCPIP1 VGLL1 VMA12 VPS13A VPS13C VPS26A VPS26C VPS29 VPS37A VPS37B VPS50 VPS54 VSIG2 VSIR VTA1 WAC WARS1 WASHC4 WASL WDFY1 WDR26 WDR36 WDR83OS WIPI1 WNT5A WWP1 XBP1 XPO1 XPO4 XRN1 YEATS4 YES1 YIPF1 YIPF5 YKT6 YOD1 YPEL5 YRDC YTHDC2 YTHDF3 ZAP70 ZBED5 ZBTB1 ZBTB11 ZBTB2 ZBTB21 ZBTB24 ZBTB34 ZBTB38 ZBTB41 ZBTB6 ZC3H12C ZCCHC10 ZDHHC17 ZDHHC20 ZDHHC21 ZFP91 ZHX1 ZKSCAN8 ZMAT3 ZMPSTE24 ZMYM5 ZMYM6 ZMYND19 ZNF107 ZNF138 ZNF148 ZNF207 ZNF24 ZNF254 ZNF267 ZNF281 ZNF292 ZNF300 ZNF467 ZNF518A ZNF518B ZNF639 ZNF644 ZNF654 ZNF655 ZNF678 ZNF680 ZNF800 ZNF92 ZNRF2 ZRANB2 ZSCAN31 ZUP1 ZWILCH ZWINT ZXDB ZYX
Column: Table1.XLSX-Exvivo_Downregulated-SYMBOL

Genes (217): A2ML1 ABAT ABCA12 ABLIM3 ACOT9 ACYP1 ADGRL2 AKTIP ALOXE3 AMOTL2 ANKRD22 ANO1 ANXA1 ARG2 ARHGEF35 ARHGEF37 ATF3 ATF4 ATP6V1E2 BAG5 BDKRB1 BICDL2 C15orf62 C1orf116 C6orf132 CALML5 CAPNS2 CASZ1 CDC42EP1 CDYL CEBPG CERS3 CHMP4C CLASRP CLDN4 CLIP1 CMC1 COBL COBLL1 CRCT1 CRYAB CRYBG2 CSTB CYP2S1 CYSRT1 DBI DBNDD2 DENND1C DMKN DUSP1 DUSP12 DVL1 EFS EIF1 ELOVL6 EMP1 EPB41L4B EPRS1 EVPL EXOSC8 FADS1 FADS2 FAHD2A FBXW10B FUT1 GABBR1 GAN GARS1 GCNT2 GDPD3 GJB3 GJB4 GLUD1 GPANK1 GPD2 GRB7 GRHL1 GRHL3 H2AJ HACD2 HDIP1 HNRNPDL HOPX IL18 IL1RN IL36RN INO80C IRF5 ITSN2 IVL KAT7 KLF8 KLK10 KLK12 KLK7 KPNA1 KRT16 KRT17 KRT4 KRT6A KRT80 LARP1B LMO7 LONRF1 LPAR5 LRRC8A LRRC8E LRRFIP1 LSM14A LURAP1L LY6D LYPD3 LYSET MAFK MAL2 MALL MAP2 MED8 MELK METRNL MFF MIER3 MISP MPC1 MPRIP MRPL2 MUC15 MYEOV N4BP3 NAV2 NBEAL2 NCF2 NDUFAF2 NECTIN4 NFATC3 NHEJ1 NPC1 NR1D1 OCLN ODC1 OVOL1 OXSR1 PEA15 PER1 PERM1 PGLYRP3 PHACTR3 PIM1 PKP2 PLAAT2 PLCD1 PLEKHA7 PLEKHN1 POF1B PPARD PPARG PPP1R15A PTK6 R3HDM2 RAB11FIP1 RAB3IP RAET1E RAET1G RAET1L RNF223 SACK1G SBSN SCD SCEL SEC11C SERPINB2 SERPINB7 SLC16A2 SLC20A2 SLC27A4 SLC38A1 SLC44A2 SLC7A1 SMAP1 SOWAHC SPRR1B SPRR2A SPRR2D SPRR3 SREBF1 STK17A SULT2B1 TAP2 TCHP TET3 TFAP2A THOC5 TIAM1 TJP1 TMEM154 TMEM184A TMEM40 TMPRSS11E TNFRSF10A TOM1L1 TPPP TUBA4A TYRO3 U2AF1L4 ULK3 UPK1B UPK2 USP6NL VGLL1 YRDC ZDHHC2 ZFP36 ZFP36L2 ZNF165 ZNF185 ZNF431 ZNF750
Column: Table1.XLSX-Invitro_Upregulated-ENSEMBL

Genes (219): A2ML1 ABAT ABCA12 ABLIM3 ACOT9 ACYP1 ADGRL2 AKTIP ALOXE3 AMOTL2 ANKRD22 ANO1 ANXA1 ARG2 ARHGEF35 ARHGEF37 ATF3 ATF4 ATP6V1E2 BAG5 BDKRB1 BICDL2 C15orf62 C1orf116 C6orf132 CALML5 CAPNS2 CASZ1 CDC42EP1 CDYL CEBPG CERS3 CHMP4C CLASRP CLDN4 CLIP1 CMC1 COBL COBLL1 CRCT1 CRYAB CRYBG2 CSTB CYP2S1 CYSRT1 DBI DBNDD2 DENND1C DMKN DUSP1 DUSP12 DVL1 EFS EIF1 ELOVL6 EMP1 EPB41L4B EPRS1 EVPL EXOSC8 FADS1 FADS2 FAHD2A FBXW10B FUT1 GABBR1 GAN GARS1 GCNT2 GDPD3 GJB3 GJB4 GLUD1 GPANK1 GPD2 GRB7 GRHL1 GRHL3 H2AJ HACD2 HDIP1 HNRNPDL HOPX IL18 IL1RN IL36RN INO80C IRF5 ITSN2 IVL KAT7 KLF8 KLK10 KLK12 KLK7 KPNA1 KRT16 KRT17 KRT4 KRT6A KRT80 LARP1B LMO7 LOC102723728 LONRF1 LPAR5 LRRC8A LRRC8E LRRFIP1 LSM14A LURAP1L LY6D LYPD3 LYSET MAFK MAL2 MALL MAP2 MED8 MELK METRNL MFF MIER3 MISP MPC1 MPRIP MRPL2 MUC15 MYEOV N4BP3 NAV2 NBEAL2 NCF2 NDUFAF2 NECTIN4 NFATC3 NHEJ1 NOMO2 NPC1 NR1D1 OCLN ODC1 OVOL1 OXSR1 PEA15 PER1 PERM1 PGLYRP3 PHACTR3 PIM1 PKP2 PLAAT2 PLCD1 PLEKHA7 PLEKHN1 POF1B PPARD PPARG PPP1R15A PTK6 R3HDM2 RAB11FIP1 RAB3IP RAET1E RAET1G RAET1L RNF223 SACK1G SBSN SCD SCEL SEC11C SERPINB2 SERPINB7 SLC16A2 SLC20A2 SLC27A4 SLC38A1 SLC44A2 SLC7A1 SMAP1 SOWAHC SPRR1B SPRR2A SPRR2D SPRR3 SREBF1 STK17A SULT2B1 TAP2 TCHP TET3 TFAP2A THOC5 TIAM1 TJP1 TMEM154 TMEM184A TMEM40 TMPRSS11E TNFRSF10A TOM1L1 TPPP TUBA4A TYRO3 U2AF1L4 ULK3 UPK1B UPK2 USP6NL VGLL1 YRDC ZDHHC2 ZFP36 ZFP36L2 ZNF165 ZNF185 ZNF431 ZNF750
Column: Table1.XLSX-Invitro_Upregulated-SYMBOL

Genes (470): ABCA1 ABCA2 ABCC10 ABCD4 ABHD14A ABL1 ACAD8 ACP6 ACSS1 ACTA2 ADA ADAM28 ADORA2B ADSS1 AGBL5 ALDH18A1 ALDH1B1 ALOX15 ANKRD16 ANTXR1 APOBEC3G APOD APOE APOL1 APOL2 ARL4C ARSD ASIC1 ATP7B B2M B3GALT6 B3GNT6 B3GNT7 B4GALNT4 B4GALT7 B4GAT1 BGN BHLHE41 BPHL BPIFA1 BPIFA2 BPIFB1 BRAT1 BST2 BTD BTN3A1 BTN3A3 C1R C1RL C1S C1orf115 C1orf53 C3 CA9 CAPN12 CAPN13 CAT CCL28 CCM2 CCNJL CD14 CD36 CD40 CD74 CD99L2 CDK18 CEACAM7 CEL CEMIP CEP250 CEP68 CERS4 CFB CFH CFI CHD6 CHPF2 CHST14 CHST2 CHST6 CITED2 CLDN10 CLIC6 CLMP CLSTN3 CMBL CNTNAP3 COL16A1 COL18A1 COL1A2 COL5A2 COL9A2 COQ8A CP CPD CPE CPQ CREB3L1 CRLF1 CSF1 CTSB CTSF CTSO CUL7 CX3CL1 CXCL1 CXCL6 CYB561A3 CYB5D2 CYP24A1 CYP4X1 DAB2 DAPL1 DDIT4L DENND5A DEPP1 DHODH DHRS3 DHRS9 DLL1 DPYD DRAM1 DTX4 DUOXA2 DUSP4 EARS2 EEF2K EFEMP2 EGLN3 ENOSF1 ENPP4 ERI3 ERN2 EXT1 F2R FAH FAM110C FAM13A FAM3D FAXDC2 FBLN2 FBP1 FBXO32 FCGRT FER1L6 FGF7 FHOD3 FKBP10 FKBP7 FMO4 FOXG1 FUCA1 FUT8 FZD2 GAA GALC GALNT10 GALNT11 GALNT12 GALNT14 GALNT18 GBP2 GEMIN8 GGT1 GLB1 GLIPR2 GNA12 GNPDA1 GNS GPR137B GPR176 GPR68 GPRC5B GPRC5C GPX7 GRAMD1B GRAMD4 GSTM2 GXYLT2 H2BC11 H2BC12 H2BC4 H2BC5 H4C11 H4C8 H6PD HAS3 HAUS1 HIBADH HLA-A HLA-B HLA-DMA HLA-DRB1 HMOX1 HPGD HS3ST1 HS3ST3B1 HS6ST1 HSD17B2 HSPG2 HYAL2 IDO1 IFI30 IFI6 IFITM1 IFT38 IGFBP3 IGFBP4 IL1R1 IL27RA IL33 INSR IQCE IRAK3 IRF1 IRS1 ISYNA1 ITM2C IVD IZUMO4 KCNE3 KCNMA1 KCNMB4 KCNQ1 KEAP1 LAMB1 LAP3 LGI3 LIAT1 LOX LOXL1 LOXL2 LOXL4 LPCAT1 LPIN2 LRG1 LRIG1 LRP1 LRP5 LRRC20 LRRC4 LRRN1 LTBP2 LTBP3 LXN M6PR MAN1C1 MAN2B2 MAPK8IP3 MARCKSL1 MARVELD1 MDK MED24 MEGF8 MELTF MEX3A MICALL2 MIMS2 MLPH MLYCD MMACHC MMP7 MUC16 MX1 MX2 MXD4 MYLIP MYLK NAGLU NAGPA NCMAP NECTIN3 NEIL2 NEK6 NID1 NINJ1 NISCH NLGN2 NOMO3 NPL NREP NRP1 NUDT6 OBSL1 ORAI2 ORAI3 OSBPL5 OTUB2 P3H1 P3H3 PADI3 PALM PAMR1 PAPLN PARP10 PARP4 PATZ1 PBXIP1 PCDH7 PCDHAC2 PCP4L1 PDK2 PDZK1IP1 PEX11G PFKFB3 PFKFB4 PHETA1 PHLDB1 PIAS2 PIERCE1 PIGR PIK3IP1 PIK3R3 PIP PKD2 PLA2G10 PLA2R1 PLAAT4 PLAT PLBD2 PLD3 PLEKHH1 PLEKHS1 PLIN2 PLLP PLOD1 PLPP3 PLTP PLXNB3 POFUT4 POMGNT2 PPARGC1A PPM1H PRR15 PRR7 PRRX1 PSMB10 PSMB8 PSMB9 PTPRS RAB20 RAB26 RAB34 RAB36 RAB37 RAB3A RALGAPA2 RAMP1 RARB RARRES1 RASSF10 RDH10 RFC2 RGCC RPL10L SAA2-SAA4 SCN4B SCP2 SECTM1 SELENBP1 SELENOM SELENOP SEMA4B SEMA4C SEMA6A SERHL2 SERPINA1 SERPINA3 SERPINB4 SERPING1 SEZ6L2 SIAE SLC12A7 SLC15A2 SLC1A1 SLC23A2 SLC26A2 SLC27A1 SLC34A2 SLC35E3 SLC40A1 SLC43A2 SLC44A4 SLC6A6 SLC6A8 SLC9A7 SMARCD3 SNTA1 SORL1 SPAG4 SPATA20 SPDEF ST3GAL2 ST6GAL1 ST6GALNAC1 ST6GALNAC6 STC1 STRA6 STS SULF2 SULT1A1 SUMF1 SUOX SYT12 TAPBPL TCEA2 TCN1 TCN2 TCTN2 TCTN3 TENT5A TFF3 TFIP11 TGFB3 TGFBR2 TGIF2 TGM2 TGOLN2 THBS2 TK2 TLE2 TLR2 TMC5 TMEM138 TMEM150A TMEM158 TMEM234 TMEM25 TMEM37 TMEM38A TMEM45A TMEM8B TMPRSS2 TNFRSF6B TNFSF10 TNS3 TP53BP1 TPM2 TRAPPC2 TRIB2 TSPAN6 TSPAN7 TTLL1 UBA7 UBE2L6 UCP2 UPRT UROS VIM VKORC1 VMO1 VSTM2L VTCN1 VWA2 WDR27 WDR81 WFDC2 WFDC3 XAF1 YIPF1 YPEL2 ZBTB12 ZC4H2 ZKSCAN3 ZNF513 ZNF589 ZNF608 ZNF703 ZNF785 ZSWIM3
Column: Table1.XLSX-Invitro_Downregulated-ENSEMBL

Genes (471): ABCA1 ABCA2 ABCC10 ABCD4 ABHD14A ABL1 ACAD8 ACP6 ACSS1 ACTA2 ADA ADAM28 ADORA2B ADSS1 AGBL5 ALDH18A1 ALDH1B1 ALOX15 ANKRD16 ANTXR1 APOBEC3G APOD APOE APOL1 APOL2 ARL4C ARSD ASIC1 ATP7B B2M B3GALT6 B3GNT6 B3GNT7 B4GALNT4 B4GALT7 B4GAT1 BGN BHLHE41 BPHL BPIFA1 BPIFA2 BPIFB1 BRAT1 BST2 BTD BTN3A1 BTN3A3 C1R C1RL C1S C1orf115 C1orf53 C3 CA9 CAPN12 CAPN13 CAT CCL28 CCM2 CCNJL CD14 CD36 CD40 CD74 CD99L2 CDK18 CEACAM7 CEL CEMIP CEP250 CEP68 CERS4 CFB CFH CFI CHD6 CHPF2 CHST14 CHST2 CHST6 CITED2 CLDN10 CLIC6 CLMP CLSTN3 CMBL CNTNAP3 COL16A1 COL18A1 COL1A2 COL5A2 COL9A2 COQ8A CP CPD CPE CPQ CREB3L1 CRLF1 CSF1 CTSB CTSF CTSO CUL7 CX3CL1 CXCL1 CXCL6 CYB561A3 CYB5D2 CYP24A1 CYP2B6 CYP4X1 DAB2 DAPL1 DDIT4L DENND5A DEPP1 DHODH DHRS3 DHRS9 DLL1 DPYD DRAM1 DTX4 DUOXA2 DUSP4 EARS2 EEF2K EFEMP2 EGLN3 ENOSF1 ENPP4 ERI3 ERN2 EXT1 F2R FAH FAM110C FAM13A FAM3D FAXDC2 FBLN2 FBP1 FBXO32 FCGRT FER1L6 FGF7 FHOD3 FKBP10 FKBP7 FMO4 FOXG1 FUCA1 FUT8 FZD2 GAA GALC GALNT10 GALNT11 GALNT12 GALNT14 GALNT18 GBP2 GEMIN8 GGT1 GLB1 GLIPR2 GNA12 GNPDA1 GNS GPR137B GPR176 GPR68 GPRC5B GPRC5C GPX7 GRAMD1B GRAMD4 GSTM2 GXYLT2 H2BC11 H2BC12 H2BC4 H2BC5 H4C11 H4C8 H6PD HAS3 HAUS1 HIBADH HLA-A HLA-B HLA-DMA HLA-DRB1 HMOX1 HPGD HS3ST1 HS3ST3B1 HS6ST1 HSD17B2 HSPG2 HYAL2 IDO1 IFI30 IFI6 IFITM1 IFT38 IGFBP3 IGFBP4 IL1R1 IL27RA IL33 INSR IQCE IRAK3 IRF1 IRS1 ISYNA1 ITM2C IVD IZUMO4 KCNE3 KCNMA1 KCNMB4 KCNQ1 KEAP1 LAMB1 LAP3 LGI3 LIAT1 LOX LOXL1 LOXL2 LOXL4 LPCAT1 LPIN2 LRG1 LRIG1 LRP1 LRP5 LRRC20 LRRC4 LRRN1 LTBP2 LTBP3 LXN M6PR MAN1C1 MAN2B2 MAPK8IP3 MARCKSL1 MARVELD1 MDK MED24 MEGF8 MELTF MEX3A MICALL2 MIMS2 MLPH MLYCD MMACHC MMP7 MUC16 MX1 MX2 MXD4 MYLIP MYLK NAGLU NAGPA NCMAP NECTIN3 NEIL2 NEK6 NID1 NINJ1 NISCH NLGN2 NOMO3 NPL NREP NRP1 NUDT6 OBSL1 ORAI2 ORAI3 OSBPL5 OTUB2 P3H1 P3H3 PADI3 PALM PAMR1 PAPLN PARP10 PARP4 PATZ1 PBXIP1 PCDH7 PCDHAC2 PCP4L1 PDK2 PDZK1IP1 PEX11G PFKFB3 PFKFB4 PHETA1 PHLDB1 PIAS2 PIERCE1 PIGR PIK3IP1 PIK3R3 PIP PKD2 PLA2G10 PLA2R1 PLAAT4 PLAT PLBD2 PLD3 PLEKHH1 PLEKHS1 PLIN2 PLLP PLOD1 PLPP3 PLTP PLXNB3 POFUT4 POMGNT2 PPARGC1A PPM1H PRR15 PRR7 PRRX1 PSMB10 PSMB8 PSMB9 PTPRS RAB20 RAB26 RAB34 RAB36 RAB37 RAB3A RALGAPA2 RAMP1 RARB RARRES1 RASSF10 RDH10 RFC2 RGCC RPL10L SAA2-SAA4 SCN4B SCP2 SECTM1 SELENBP1 SELENOM SELENOP SEMA4B SEMA4C SEMA6A SERHL2 SERPINA1 SERPINA3 SERPINB4 SERPING1 SEZ6L2 SIAE SLC12A7 SLC15A2 SLC1A1 SLC23A2 SLC26A2 SLC27A1 SLC34A2 SLC35E3 SLC40A1 SLC43A2 SLC44A4 SLC6A6 SLC6A8 SLC9A7 SMARCD3 SNTA1 SORL1 SPAG4 SPATA20 SPDEF ST3GAL2 ST6GAL1 ST6GALNAC1 ST6GALNAC6 STC1 STRA6 STS SULF2 SULT1A1 SUMF1 SUOX SYT12 TAPBPL TCEA2 TCN1 TCN2 TCTN2 TCTN3 TENT5A TFF3 TFIP11 TGFB3 TGFBR2 TGIF2 TGM2 TGOLN2 THBS2 TK2 TLE2 TLR2 TMC5 TMEM138 TMEM150A TMEM158 TMEM234 TMEM25 TMEM37 TMEM38A TMEM45A TMEM8B TMPRSS2 TNFRSF6B TNFSF10 TNS3 TP53BP1 TPM2 TRAPPC2 TRIB2 TSPAN6 TSPAN7 TTLL1 UBA7 UBE2L6 UCP2 UPRT UROS VIM VKORC1 VMO1 VSTM2L VTCN1 VWA2 WDR27 WDR81 WFDC2 WFDC3 XAF1 YIPF1 YPEL2 ZBTB12 ZC4H2 ZKSCAN3 ZNF513 ZNF589 ZNF608 ZNF703 ZNF785 ZSWIM3
Column: Table1.XLSX-Invitro_Downregulated-SYMBOL

Paper: PMC11303191 (part 2 of 3)
